Paper: PMC11374859
Gene lists read by software from the paper's tables and supplementary files (Rummagene). Names were converted to human gene symbols, whatever the organism studied; row order is not kept.

Column: 11033_2024_9890_MOESM1_ESM.docx-9-Target
Genes (8): CD14 CD19 CD34 CD4 CD8A FUT4 NCAM1 PTPRC
